Gene lists read by software from the paper's tables and supplementary files (Rummagene). Names were converted to human gene symbols, whatever the organism studied; row order is not kept.

Genes (7): PPARGC1B, APBA1, PAPOLA, APPL2, PHKG2, IGF2BP2, RUNX2
Column: gb-2013-14-5-r44.nxml--Gene_element; gb-2013-14-5-r44.nxml--Unnamed_1
Caption: Infinium data with the (unadjusted) DBS data for each validated CpG site separately (Table **3**)  Validation of eight BW-MVPs and the PTPN7 CpG using DBS in the 17 discordant MZ twinsGeneAPBA1APPL2IGF2BP2PAPOLAPHKG2PPARGC1BPTPN7cRUNX2

Paper: PMC4054831
